Paper: PMC6737302
Source: Rummagene, which extracts columns of genes from supplementary tables. Genes are given as human symbols even where the study used another organism, and not in the table's order.

Column: mmc1.docx-0-Target
Caption: Multimedia component 1
Genes (11): CD36, FAS, GAPDH, GCLC, GCLM, HMOX1, IL6, NFE2L1, NQO1, SIRT1, TFAM
